Paper: PMC7888512
Gene lists read by software from the paper's tables and supplementary files (Rummagene). Names were converted to human gene symbols, whatever the organism studied; row order is not kept.

Column: btn-70-07.nxml-Table_3-Sample
Caption: shown as the number of ‘FAM Positive End point’ wells for each dPCR chip. **Table 3**  Comparison of real-time dPCR results with end point dPCR results on 1–2 × limit of detection contrived clinical samples (March batch)S13S14S15S16S17S18S19MeanSDCV
Genes (6): RPS13 RPS15 RPS16 RPS17 RPS18 RPS19
